Paper: PMC3002302
Source: Rummagene, which extracts columns of genes from supplementary tables. Genes are given as human symbols even where the study used another organism, and not in the table's order.

Column: 1755-1536-3-23.nxml--TLR
Caption: agonists were used in dose ranges that had induced responses in previous studies (Table **1**)  TLR agonists stimulate different cytokines and effectors in various cell typesaTLR2TLR3TLR4TLR5TLR7TLR8TLR9TLR-9NLR
Genes (7): TLR2, TLR3, TLR4, TLR5, TLR7, TLR8, TLR9
